Paper: PMC6326865
Gene lists read by software from the paper's tables and supplementary files (Rummagene). Names were converted to human gene symbols, whatever the organism studied; row order is not kept.

Column: v1.xml-Table_10-Gene
Genes (60): ACADSB, ALAS2, ARV1, AXIN2, B4GALT6, CACNA2D2, CEP44, CETN3, CFAP46, CLEC1B, CMKLR1, DAPK2, DET1, DMBX1, DNAJC5B, DYNC2H1, EXTL2, FKBP9, FOXP3, FRS3, GPSM2, HIBCH, IMPACT, ITGB3BP, KCNIP4, KCTD3, KEL, KLHDC9, LGR5, LRGUK, LRR1, LRRC70, MAD2L1, MAP9, MDGA1, MECOM, NAA50, NCAPH, NDC1, NMNAT2, PGM2, PIGZ, PKIB, PRRG4, RALGAPA2, RASEF, RASGRF1, RFNG, RGS9BP, SARDH, SNX33, TACSTD2, TPGS1, TRUB1, TTC12, TTYH1, VIL1, ZNF385C, ZNF608, ZNF747
